Paper: PMC9657449
Gene lists read by software from the paper's tables and supplementary files (Rummagene). Names were converted to human gene symbols, whatever the organism studied; row order is not kept.

Column: molecules-27-06983.nxml--Catalyst
Genes (6): C3 C4A C6 C7 C2 C5
